Gene lists read by software from the paper's tables and supplementary files (Rummagene). Names were converted to human gene symbols, whatever the organism studied; row order is not kept.

Genes (7): AQP1, C2, C3, C4A, C5, C6, FUT1
Column: ao1c00893.nxml--fluid_composition
Caption: different physical properties of reservoir fluid components, the oil components are first regrouped in **Table 3**  Results of Oil Composition RegroupingH2SN2CO2C1C2C3C4C5C6C7+summery

Paper: PMC8567262
